Paper: PMC10850959
Source: Rummagene, which extracts columns of genes from supplementary tables. Genes are given as human symbols even where the study used another organism, and not in the table's order.

Column: mmc2.xlsx-All_quantified_proteins-Gene_name
Genes (1796): AAAS, AARS2, AASS, ABAT, ABCA3, ABCB10, ABCB6, ABCB7, ABCB8, ABCC1, ABCC10, ABCC4, ABCC5, ABCD3, ABHD10, ABHD11, ABHD12, ABHD16A, ABHD17B, ABHD6, ACAA1, ACAA2, ACAD10, ACAD8, ACAD9, ACADM, ACADS, ACADSB, ACADVL, ACAT1, ACBD5, ACO2, ACOT1, ACOT13, ACOT2, ACOT9, ACP2, ACSF2, ACSF3, ACSL1, ACSL3, ACSL4, ACSS1, ACTB, ACTG1, ACTN4, ADAM10, ADAM15, ADAM17, ADAM9, ADPGK, AFDN, AFG3L2, AGK, AGPAT1, AGPAT4, AGPAT5, AGPS, AGTRAP, AIFM1, AIMP2, AK2, AK3, AK4, AKAP1, ALCAM, ALDH18A1, ALDH1A2, ALDH1B1, ALDH1L1, ALDH1L2, ALDH2, ALDH3A2, ALDH4A1, ALDH5A1, ALDH6A1, ALDH7A1, ALDH9A1, ALDOA, ALG1, ALG11, ALG12, ALG13, ALG2, ALG5, ALG6, ALG9, ALPL, ALYREF, AMFR, AMOT, ANKLE2, ANKRD46, ANO10, ANO6, ANXA5, ANXA6, AP1AR, AP1B1, AP2M1, APH1A, APLP2, APMAP, APOB, APOL2, APOO, APOOL, APP, ARF6, ARFRP1, ARG2, ARL1, ARL10, ARL13B, ARL15, ARL6IP5, ARL8A, ARL8B, ARMC1, ARMC10, ARMCX3, ASPH, ATAD1, ATAD3A, ATAD3B, ATG9A, ATL1, ATL2, ATL3, ATP11C, ATP13A1, ATP1A1, ATP1A3, ATP1B1, ATP1B3, ATP2A2, ATP2B1, ATP2B4, ATP2C1, ATP5F1A, ATP5F1B, ATP5F1C, ATP5F1D, ATP5IF1, ATP5ME, ATP5MF, ATP5MG, ATP5MK, ATP5PB, ATP5PD, ATP5PF, ATP5PO, ATP6AP1, ATP6AP2, ATP6V0A1, ATP6V0A2, ATP6V0C, ATP6V0D1, ATP7A, ATPAF1, ATPAF2, ATRAID, ATRN, AUP1, B3GALT6, B3GAT3, B4GALT1, B4GALT3, B4GALT5, B4GALT7, B4GAT1, BAG2, BAK1, BANF1, BAX, BCAM, BCAP29, BCAP31, BCAT2, BCKDHA, BCKDHB, BCKDK, BCL2L11, BCL2L13, BCLAF1, BCS1L, BDH1, BET1L, BID, BNIP1, BPHL, BPNT2, BRI3, BRI3BP, BRIX1, BSG, BTN2A1, C1QBP, C2CD2L, C2orf72, C5orf15, C6orf120, C6orf47, C6orf89, C8orf82, CAB39, CACNA2D1, CACNG6, CACYBP, CADM1, CADM4, CALR, CALU, CAMLG, CAND1, CANT1, CANX, CAPN1, CAPRIN1, CARD19, CARS2, CAT, CCDC126, CCDC127, CCDC134, CCDC167, CCDC47, CCDC51, CCDC90B, CCNY, CCNYL1, CCT2, CCT3, CCT4, CD151, CD276, CD320, CD46, CD47, CD55, CD58, CD59, CD63, CD81, CD9, CD99, CDC42, CDC50A, CDH2, CDIPT, CDK5RAP1, CDK5RAP3, CDKAL1, CDS2, CEBPZOS, CEPT1, CERS1, CERS2, CERS6, CFL1, CFL2, CHCHD1, CHCHD3, CHCHD6, CHID1, CHMP6, CHP1, CHTOP, CISD1, CISD2, CKAP4, CKB, CLCC1, CLCN3, CLCN7, CLGN, CLIC4, CLINT1, CLN6, CLPB, CLPP, CLPTM1, CLPTM1L, CLPX, CLTC, CMC1, CMTM4, CMTM6, CMTM7, CNIH1, CNIH4, CNNM3, CNNM4, CNP, CNPY2, CNST, CNTN1, COA1, COA3, COLGALT1, COMT, COMTD1, COQ3, COQ5, COQ6, COQ7, COQ8A, COQ8B, COQ9, CORO1C, COX11, COX14, COX15, COX18, COX20, COX4I1, COX5A, COX5B, COX6A1, COX6B1, COX6C, COX7A2, COX7A2L, COX7B, COX7C, COX8A, COXFA4, CPD, CPNE3, CPOX, CPS1, CPT1A, CPT2, CPVL, CRELD1, CRELD2, CRTAP, CRYZ, CS, CSNK1G3, CTDSP1, CTNNA1, CTNNA2, CTNNB1, CTNND1, CTSA, CTSB, CTSC, CTSD, CUX1, CXADR, CYB561D2, CYB5A, CYB5B, CYB5R1, CYB5R3, CYBA, CYC1, CYFIP1, CYP20A1, CYP51A1, CYSTM1, DAD1, DAG1, DAP3, DARS2, DBN1, DBT, DCAKD, DCXR, DDOST, DDRGK1, DDX28, DDX6, DECR1, DEGS1, DERL1, DGKE, DHCR7, DHODH, DHRS13, DHRS4, DHRS7, DHRS7B, DHTKD1, DHX30, DHX9, DIPK2A, DLAT, DLD, DLG1, DLST, DMAC2, DMAC2L, DNAJA1, DNAJA3, DNAJB11, DNAJB12, DNAJB6, DNAJC1, DNAJC10, DNAJC11, DNAJC16, DNAJC19, DNAJC3, DNAJC5, DOLPP1, DPAGT1, DPM1, DPM3, DPY19L1, DSC2, DSC3, DSG2, DTYMK, DUT, EARS2, EBAG9, EBP, ECE1, ECH1, ECHS1, ECI2, ECSIT, EEF1G, EEF2, EEPD1, EFNA5, EFNB1, EFR3A, EFR3B, EGFR, EHD4, EI24, EIF4A3, ELAC2, ELMOD2, ELOVL5, EMB, EMC1, EMC10, EMC2, EMC3, EMC4, EMC6, EMC7, EMC8, EMC9, EMD, EMP3, ENAH, ENDOD1, ENO1, ENPP1, ENPP4, EPB41, EPB41L2, EPB41L3, EPB41L5, EPHA2, EPHX1, ERAL1, ERBIN, ERG28, ERGIC1, ERGIC2, ERGIC3, ERH, ERLEC1, ERLIN1, ERLIN2, ERMP1, ERO1A, ERP29, ERP44, ESYT1, ESYT2, ETFA, ETFB, ETFDH, ETHE1, EWSR1, EXD2, EXOG, EZR, F11R, FADS2, FAF2, FAHD1, FAM162A, FAM171A2, FAM20B, FAM234A, FAM241A, FAM241B, FAM3A, FAM3C, FAM8A1, FAR1, FARP1, FARS2, FAS, FASN, FASTKD1, FASTKD2, FASTKD4, FASTKD5, FBL, FBXL20, FCGRT, FDX1, FDXR, FECH, FH, FIS1, FKBP10, FKBP2, FKBP8, FLAD1, FLNA, FLOT1, FLOT2, FLVCR1, FMR1, FNDC3A, FOXRED1, FUNDC1, FUNDC2, FUS, FXN, FYN, G3BP1, G3BP2, G6PC3, GAA, GABARAPL2, GADD45GIP1, GALNT1, GALNT2, GALNT7, GANAB, GAPDH, GATC, GATD3, GCAT, GCDH, GCSH, GDAP1, GDPD1, GET1, GFM1, GFM2, GGCX, GGH, GGT7, GHDC, GHITM, GLA, GLB1, GLCE, GLDC, GLG1, GLIPR2, GLMP, GLRX5, GLS, GLT8D1, GM2A, GNA11, GNA13, GNA14, GNAI1, GNAI2, GNAI3, GNAO1, GNAQ, GNAS, GNB1, GNB2, GNB4, GNG12, GNG5, GNL3, GNPAT, GNS, GOLGA5, GOLGA7, GOLGB1, GOLIM4, GOLM1, GOLM2, GOLT1B, GORASP2, GOSR1, GOSR2, GOT2, GPAA1, GPAT4, GPC1, GPC3, GPC4, GPC6, GPD2, GPR107, GPR180, GPR50, GPRIN1, GPT2, GPX1, GPX8, GRHPR, GRK6, GRPEL1, GRPEL2, GRSF1, GSR, GSTK1, GTPBP10, GTPBP3, GTPBP6, GTPBP8, GUF1, GUK1, GXYLT1, H2BC26, H3-7, H3C1, H3C15, H4C1, HACD2, HACD3, HACL2, HADH, HADHA, HADHB, HAGH, HARS2, HAX1, HCCS, HDHD3, HDHD5, HEXA, HEXB, HIBADH, HIBCH, HIGD1A, HIGD2A, HINT2, HK1, HK2, HLA-A, HLA-B, HLA-C, HM13, HMGCL, HMOX1, HMOX2, HNRNPA1, HNRNPA2B1, HNRNPAB, HNRNPC, HNRNPK, HNRNPM, HNRNPR, HNRNPU, HRAS, HS2ST1, HSCB, HSD17B10, HSD17B11, HSD17B12, HSD17B4, HSD17B7, HSD17B8, HSDL1, HSDL2, HSP90AA1, HSP90AB1, HSP90B1, HSPA13, HSPA5, HSPA8, HSPA9, HSPD1, HYOU1, IARS2, IBA57, ICMT, ICOSLG, IDH2, IDH3A, IDH3B, IDH3G, IDI1, IER3IP1, IFNGR1, IGF1R, IGF2BP3, IGF2R, IGSF3, IGSF8, IKBIP, ILK, IMMT, INPP5A, INSR, IPO5, IQGAP1, IRS4, ISCA2, ISCU, ISOC2, ITFG1, ITGA1, ITGA2, ITGA4, ITGA5, ITGA6, ITGAV, ITGB1, ITGB5, ITGB6, ITM2B, ITM2C, ITPR2, ITPR3, IVD, JAGN1, JAM3, JPH1, JUP, KARS1, KDELR1, KDELR2, KDSR, KGD4, KIAA0319L, KIAA2013, KIDINS220, KIF23, KIF7, KIRREL1, KLRG2, KPNA2, KPNB1, KRAS, KRT6B, KTN1, KYAT3, L2HGDH, LACTB2, LAMP1, LAMP2, LAMTOR1, LAMTOR2, LAMTOR3, LAMTOR4, LAMTOR5, LAP3, LARS2, LBR, LCLAT1, LDHA, LDHB, LEMD2, LETM1, LETMD1, LGMN, LIN7C, LMAN1, LMAN2, LMAN2L, LMF2, LMNB1, LMNB2, LNPEP, LONP1, LPCAT1, LPCAT2, LPGAT1, LRP1, LRPAP1, LRPPRC, LRRC1, LRRC59, LRRC8A, LRRC8E, LSR, LSS, LYN, LYPLA1, LYPLA2, LYPLAL1, LYRM4, LYRM7, LYSMD3, M6PR, MACROD1, MACROH2A1, MAGT1, MALSU1, MAN1A1, MAN1A2, MAN1B1, MAN2A1, MANF, MAP4K4, MARCHF5, MARCKSL1, MARS2, MATR3, MAVS, MBLAC2, MBOAT7, MCAM, MCAT, MCCC1, MCCC2, MCFD2, MCL1, MCU, MCUB, MCUR1, MDH2, ME2, MECR, MESD, MFF, MFGE8, MFN1, MFN2, MFSD1, MGARP, MGAT1, MGAT2, MGME1, MGST1, MGST2, MGST3, MIA2, MIA3, MICOS13, MIEF1, MIF, MIGA1, MIMS1, MINPP1, MIPEP, MKKS, MLEC, MMAB, MMGT1, MMUT, MOGS, MOSPD2, MOV10, MOXD1, MPC2, MPST, MPV17, MPV17L2, MPZL1, MRM3, MRPL1, MRPL10, MRPL11, MRPL13, MRPL14, MRPL15, MRPL16, MRPL17, MRPL18, MRPL19, MRPL2, MRPL20, MRPL21, MRPL22, MRPL23, MRPL24, MRPL27, MRPL28, MRPL3, MRPL30, MRPL32, MRPL33, MRPL35, MRPL37, MRPL38, MRPL39, MRPL4, MRPL40, MRPL41, MRPL42, MRPL43, MRPL44, MRPL45, MRPL46, MRPL47, MRPL48, MRPL49, MRPL50, MRPL51, MRPL53, MRPL55, MRPL57, MRPL58, MRPL9, MRPS10, MRPS11, MRPS12, MRPS14, MRPS15, MRPS16, MRPS18A, MRPS18B, MRPS2, MRPS21, MRPS22, MRPS23, MRPS24, MRPS25, MRPS26, MRPS27, MRPS28, MRPS30, MRPS31, MRPS33, MRPS34, MRPS35, MRPS5, MRPS6, MRPS7, MRPS9, MRRF, MRS2, MSMO1, MSN, MT-ATP6, MT-ATP8, MT-CO1, MT-CO2, MT-CO3, MT-CYB, MT-ND1, MT-ND2, MT-ND3, MT-ND4, MT-ND5, MTARC1, MTARC2, MTCH1, MTCH2, MTDH, MTERF3, MTERF4, MTFP1, MTFR1, MTHFD1L, MTHFD2, MTIF2, MTO1, MTPAP, MTX1, MTX2, MTX3, MUL1, MXRA7, MYADM, MYDGF, MYH9, MYL6, MYO1B, MYO1C, MYO1D, NADK2, NAP1L1, NARS2, NAT14, NAXE, NCAM1, NCBP2AS2, NCEH1, NCLN, NCR3LG1, NCS1, NCSTN, NDC1, NDUFA1, NDUFA10, NDUFA11, NDUFA12, NDUFA13, NDUFA2, NDUFA3, NDUFA5, NDUFA6, NDUFA7, NDUFA8, NDUFA9, NDUFAB1, NDUFAF1, NDUFAF2, NDUFAF3, NDUFAF4, NDUFAF7, NDUFB1, NDUFB10, NDUFB11, NDUFB2, NDUFB3, NDUFB4, NDUFB5, NDUFB6, NDUFB7, NDUFB8, NDUFB9, NDUFS1, NDUFS2, NDUFS3, NDUFS4, NDUFS5, NDUFS6, NDUFS7, NDUFS8, NDUFV1, NDUFV2, NDUFV3, NECTIN2, NECTIN3, NENF, NFS1, NFU1, NFXL1, NHERF1, NHERF2, NIPSNAP1, NIPSNAP2, NIPSNAP3A, NLRX1, NME1, NME3, NME4, NME6, NNT, NOMO1, NOP16, NOTCH2, NPC1, NPC2, NPEPPS, NPM1, NRAS, NSDHL, NSF, NSUN2, NSUN4, NT5DC2, NT5DC3, NTPCR, NUBPL, NUCB1, NUCLEOLIN, NUDT19, NUDT8, NUP210, OAT, OCIAD1, OCLN, ODR4, OGDH, OMA1, OPA1, OPA3, OSBPL8, OSGEPL1, OSTC, OXA1L, OXCT1, OXSM, P3H1, P4HA1, P4HB, PABPC1, PACC1, PACSIN2, PACSIN3, PAG1, PARK7, PARL, PARP16, PARS2, PBXIP1, PC, PCBP2, PCCA, PCCB, PCDH9, PCK2, PCMT1, PCYOX1, PDE12, PDF, PDHA1, PDHB, PDHX, PDIA3, PDIA4, PDIA6, PDK1, PDK3, PDP1, PDPR, PDSS1, PDSS2, PDZD8, PERP, PEX11B, PEX12, PEX13, PEX14, PEX16, PEX3, PGAM5, PGK1, PGRMC1, PGRMC2, PHB1, PHB2, PHGDH, PI4K2A, PI4K2B, PIGA, PIGG, PIGK, PIGO, PIGS, PIGT, PIGU, PIP4P1, PISD, PITRM1, PKM, PKMYT1, PKN2, PKP2, PLCD3, PLD3, PLGRKT, PLOD1, PLOD2, PLOD3, PLPP1, PLS3, PLSCR1, PLXNA1, PLXNB2, PMPCA, PMPCB, PNKD, PNPLA6, PNPT1, PODXL, PODXL2, POFUT1, POGLUT3, POLDIP2, POLG, POLG2, POLRMT, POMGNT2, POMK, PON2, POR, PPA2, PPIA, PPIB, PPIC, PPIF, PPOX, PPP2R1A, PPT1, PRAF2, PRCP, PRDX1, PRDX2, PRDX3, PRDX4, PRDX5, PRDX6, PREB, PREPL, PRKAR2A, PRKCSH, PRNP, PROCR, PRORP, PRR14L, PRXL2A, PSAP, PSEN1, PSMB2, PTCD2, PTCD3, PTDSS1, PTDSS2, PTGES2, PTGFRN, PTGR3, PTK7, PTPMT1, PTPN1, PTPRA, PTPRF, PTPRG, PTPRS, PTRH2, PTTG1IP, PUS1, PVR, PXMP2, PXMP4, PYCR1, PYCR2, QPCTL, QRSL1, QSOX2, RAB10, RAB11FIP1, RAB12, RAB13, RAB14, RAB18, RAB1A, RAB21, RAB22A, RAB23, RAB24, RAB27A, RAB29, RAB2A, RAB31, RAB34, RAB35, RAB39A, RAB39B, RAB3D, RAB43, RAB4A, RAB5A, RAB5B, RAB5C, RAB5IF, RAB6A, RAB6B, RAB7A, RAB8A, RAB8B, RAB9A, RAB9B, RABAC1, RAC1, RAC3, RACGAP1, RACK1, RALA, RALB, RAP1A, RAP1B, RAP2A, RAP2B, RAP2C, RARS2, RBFA, RBM39, RCC1L, RCE1, RCN1, RCN2, RDH10, RDH11, RDH14, RDX, REEP2, REEP4, REEP5, REEP6, RER1, RETREG3, RETSAT, REXO2, RFT1, RHOA, RHOB, RHOG, RHOT1, RHOT2, RIDA, RMDN3, RMND1, RNASET2, RNF167, RNF170, RNF185, RNF5, ROBO1, ROMO1, RP2, RPL10, RPL10A, RPL11, RPL12, RPL13, RPL14, RPL15, RPL18, RPL18A, RPL19, RPL21, RPL23, RPL23A, RPL24, RPL27, RPL27A, RPL28, RPL29, RPL3, RPL30, RPL31, RPL32, RPL34, RPL35, RPL35A, RPL36, RPL36AL, RPL37, RPL37A, RPL38, RPL4, RPL5, RPL6, RPL7, RPL7A, RPL8, RPL9, RPLP1, RPLP2, RPN1, RPN2, RPS11, RPS12, RPS13, RPS14, RPS15, RPS15A, RPS17, RPS18, RPS19, RPS2, RPS20, RPS23, RPS24, RPS25, RPS28, RPS29, RPS3, RPS3A, RPS4X, RPS5, RPS6, RPS7, RPS8, RPS9, RPUSD3, RRAGC, RRAS, RRAS2, RRBP1, RSAD1, RSL1D1, RSPRY1, RTN1, RTN2, RTN3, RTN4, RTRAF, RUSF1, SACM1L, SAMM50, SARM1, SARS2, SCAMP1, SCAMP2, SCAMP3, SCAMP4, SCAP, SCARB1, SCARB2, SCCPDH, SCD, SCFD1, SCO1, SCO2, SCP2, SCPEP1, SCRIB, SDCBP, SDF2L1, SDF4, SDHA, SDHB, SDHC, SDHD, SDK2, SDR39U1, SEC11A, SEC22A, SEC22B, SEC61A1, SEC61A2, SEC61B, SEC61G, SEC62, SEC63, SEL1L, SELENOI, SELENOK, SELENOS, SELENOT, SEMA4D, SERBP1, SERINC1, SERPINH1, SFN, SFT2D1, SFT2D2, SFT2D3, SFXN1, SFXN2, SFXN4, SGPL1, SHMT2, SIGMAR1, SIRT3, SLC12A2, SLC12A6, SLC12A9, SLC16A1, SLC16A10, SLC19A1, SLC1A3, SLC1A5, SLC25A1, SLC25A10, SLC25A11, SLC25A12, SLC25A13, SLC25A14, SLC25A15, SLC25A17, SLC25A19, SLC25A20, SLC25A21, SLC25A22, SLC25A24, SLC25A25, SLC25A26, SLC25A29, SLC25A3, SLC25A32, SLC25A36, SLC25A4, SLC25A40, SLC25A46, SLC25A5, SLC25A6, SLC26A6, SLC27A2, SLC27A3, SLC27A4, SLC29A1, SLC2A1, SLC30A1, SLC30A6, SLC30A7, SLC30A9, SLC31A1, SLC33A1, SLC35A4, SLC35B2, SLC35E1, SLC35F2, SLC35F6, SLC37A3, SLC37A4, SLC38A1, SLC38A2, SLC38A9, SLC39A1, SLC39A10, SLC39A14, SLC39A6, SLC39A7, SLC39A9, SLC3A2, SLC44A1, SLC44A2, SLC4A2, SLC4A7, SLC5A6, SLC6A15, SLC6A8, SLC7A1, SLC7A11, SLC7A2, SLC7A5, SLC7A6, SLC9A6, SLIRP, SLITRK5, SLMAP, SMIM12, SMIM13, SMIM15, SMIM20, SMIM8, SMPD4, SMPDL3B, SNAP23, SNAP29, SNAP47, SND1, SNRPD3, SNTB2, SOAT1, SOD2, SORT1, SPCS1, SPCS2, SPCS3, SPG7, SPINT2, SPNS1, SPR, SPRYD4, SPRYD7, SPTAN1, SPTBN1, SPTLC1, SPTLC2, SQLE, SRPRA, SRPRB, SRSF2, SRSF3, SSBP1, SSR1, SSR3, SSR4, STARD3NL, STC2, STEAP3, STIM1, STOM, STOML2, STT3A, STT3B, STX10, STX12, STX17, STX18, STX2, STX3, STX4, STX5, STX6, STX7, STX8, STXBP3, SUCLA2, SUCLG1, SUCLG2, SUMF2, SUPV3L1, SURF1, SURF4, SUSD5, SYNCRIP, SYNGR1, SYNGR2, SYP, SYPL1, SYPL2, SYVN1, TACO1, TAGLN2, TAMM41, TARS2, TBC1D20, TBL2, TDRKH, TECR, TEX264, TFAM, TFB1M, TFB2M, TFRC, THEM4, THEM6, THNSL1, TIMCC, TIMM10, TIMM10B, TIMM13, TIMM17A, TIMM17B, TIMM21, TIMM22, TIMM29, TIMM44, TIMM50, TIMM9, TIMMDC1, TLN1, TM9SF1, TM9SF2, TM9SF3, TM9SF4, TMCO1, TMED1, TMED10, TMED2, TMED3, TMED4, TMED5, TMED9, TMEM106B, TMEM109, TMEM11, TMEM126A, TMEM126B, TMEM147, TMEM14C, TMEM160, TMEM161A, TMEM165, TMEM167A, TMEM177, TMEM179B, TMEM186, TMEM192, TMEM205, TMEM214, TMEM223, TMEM230, TMEM237, TMEM245, TMEM256, TMEM258, TMEM259, TMEM33, TMEM38B, TMEM41A, TMEM41B, TMEM43, TMEM50A, TMEM50B, TMEM65, TMEM68, TMEM69, TMEM70, TMEM87A, TMEM9, TMEM97, TMLHE, TMPO, TMT1A, TMT1B, TMTC3, TMUB1, TMX1, TMX2, TMX3, TMX4, TNFRSF10B, TOMM20, TOMM22, TOMM40, TOMM40L, TOMM5, TOMM7, TOMM70, TOR1A, TOR1AIP1, TOR1AIP2, TP53I11, TPBG, TPI1, TPP1, TRABD, TRAM1, TRAP1, TRIM23, TRMT10C, TRMT2B, TRMU, TSFM, TSPAN14, TSPAN3, TSPAN6, TSPAN7, TSPO, TST, TTYH3, TUBB, TUFM, TWNK, TXN2, TXNDC12, TXNDC15, TXNDC5, TXNRD2, UBAC2, UBAP2L, UBE2G2, UBE2J1, UBIAD1, UBXN4, UFL1, UFSP2, UGGT1, UGT8, ULBP2, ULBP3, UQCC1, UQCC2, UQCR10, UQCR11, UQCRB, UQCRC1, UQCRC2, UQCRQ, USE1, USP30, UTRN, UTS2, VAMP2, VAMP4, VAMP7, VAMP8, VANGL1, VANGL2, VAPA, VAPB, VARS2, VAT1, VCP, VDAC1, VDAC2, VDAC3, VEZT, VKORC1, VKORC1L1, VMA12, VMA21, VMA22, VMP1, VPS45, VTI1A, VTI1B, VWA8, WARS2, WDR6, WFS1, WLS, XPNPEP3, XPR1, XXYLT1, YARS2, YBEY, YBX1, YES1, YIF1A, YIF1B, YIPF5, YIPF6, YME1L1, YRDC, YWHAB, YWHAE, YWHAG, YWHAQ, YWHAZ, ZDHHC3, ZDHHC5, ZFPL1, ZMPSTE24

Column: mmc2.xlsx-ER_membrane_proteins-Gene_name
Genes (239): ACSL1, ACSL3, ACSL4, AGPAT1, AGPAT4, AGPAT5, AGTRAP, ALDH3A2, ALG1, ALG11, ALG12, ALG13, ALG2, ALG5, ALG6, ALG9, AMFR, ANKLE2, APH1A, APOB, APOL2, ARL6IP5, ARMC10, ASPH, ATG9A, ATL1, ATL2, ATL3, ATP11C, ATP2A2, AUP1, BAX, BCAP29, BCAP31, BNIP1, CALR, CANT1, CANX, CDIPT, CDKAL1, CEPT1, CERS1, CERS2, CERS6, CISD2, CKAP4, CLGN, CLN6, CNIH1, CYB5A, CYB5R3, DEGS1, DERL1, DHCR7, DLG1, DNAJC1, DOLPP1, DPAGT1, DPM1, DPM3, EBP, EGFR, EI24, ELOVL5, EPHX1, ERG28, ERGIC1, ERGIC2, ERGIC3, ERLIN1, ERLIN2, ERMP1, ERO1A, ERP44, FADS2, FKBP2, FKBP8, G6PC3, GET1, GGCX, GPAT4, HACD2, HACD3, HLA-A, HLA-B, HM13, HMOX1, HMOX2, HSD17B12, HSD17B7, HSP90B1, HSPA5, ICMT, IER3IP1, IKBIP, ITPR2, ITPR3, JAGN1, JPH1, KDELR1, KDELR2, KDSR, KTN1, LCLAT1, LMAN1, LMAN2, LMAN2L, LMF2, LPCAT1, LPCAT2, LPGAT1, LRRC59, LSS, MAN1B1, MARCHF5, MBOAT7, MGST1, MGST2, MGST3, MIA3, MLEC, MOGS, MOXD1, MSMO1, MTDH, NCLN, NOTCH2, NSDHL, NUP210, OSBPL8, PARP16, PDIA6, PEX16, PGRMC1, PIGA, PIGG, PIGO, PKMYT1, PLD3, PLOD1, PLOD2, PLOD3, PNPLA6, POR, PREB, PSEN1, PTDSS1, PTDSS2, PTGFRN, PTPN1, RAB10, RAB14, RAB21, RAB2A, RAB9A, RCE1, RDH10, RDH11, RETSAT, RNF170, RNF5, RPN1, RRBP1, RTN1, RTN2, RTN3, RTN4, SACM1L, SCAP, SCD, SCFD1, SDCBP, SEC11A, SEC22A, SEC22B, SEC61A1, SEC61A2, SEC61G, SEC62, SEC63, SEL1L, SELENOI, SELENOK, SELENOS, SERINC1, SGPL1, SIGMAR1, SLC27A2, SLC27A4, SLC33A1, SLC37A4, SLC39A1, SLC39A7, SLC9A6, SMPD4, SOAT1, SORT1, SPCS1, SPCS2, SPCS3, SQLE, SRPRB, SSR1, SSR3, STIM1, STX17, STX18, SURF4, SYVN1, TECR, TMCO1, TMED1, TMED10, TMED2, TMED3, TMED4, TMED5, TMED9, TMEM109, TMEM147, TMEM38B, TMX1, TMX3, TOR1AIP2, TRAM1, UBE2J1, UBIAD1, UBXN4, USE1, VAMP7, VAPA, VAPB, VKORC1, VMA21, WFS1, XXYLT1, YIF1A, YIPF5, ZMPSTE24

Column: mmc2.xlsx-TA_proteins-Gene_name
Genes (75): ACBD5, ALDH3A2, ANKRD46, ATP5MF, ATP5MK, ATP6AP2, ATRAID, BAX, BCL2L13, BET1L, BNIP1, BRI3, CCDC167, CDKAL1, CMTM6, COX7A2, CYB5A, CYB5B, CYSTM1, DCAKD, EMD, FIS1, FKBP8, FNDC3A, FUNDC1, FUNDC2, GDAP1, GOLGA5, GOLGB1, GOSR1, HMOX1, HMOX2, JPH1, MAVS, MBOAT7, MCL1, MFF, MOSPD2, MPC2, NFXL1, NSDHL, OSBPL8, PARP16, PEX11B, PTGES2, RHOT1, RHOT2, SEC22B, SEC61B, SEC61G, SLC25A26, SLMAP, STX10, STX12, STX17, STX18, STX2, STX3, STX4, STX5, STX6, STX7, STX8, TMEM126B, TMEM147, TMEM97, TRABD, UBE2J1, USE1, VAMP2, VAMP4, VAMP7, VAMP8, VAPA, VAPB
